Gene lists read by software from the paper's tables and supplementary files (Rummagene). Names were converted to human gene symbols, whatever the organism studied; row order is not kept.

Genes (10): KRT1 KRT10 KRT16 KRT15 KRT9 KRT7 KRT3 KRT5 KRT4 KRT14
Column: materials-15-02957.nxml--No
Caption: where the specific experimental arrangements and test data are shown in Table 3 and **Table 4**  The 7-day and 28-day compressive and flexural strengths of the K-based geopolymersAK1K2K3K4K5K6K7K8K9K10K11K12K13K14K15K16

Paper: PMC9030422
